Source: Rummagene, which extracts columns of genes from supplementary tables. Genes are given as human symbols even where the study used another organism, and not in the table's order.

Genes (11): BARHL1, ALX1, ALX4, BATF3, BARX1, BARHL2, ARX, ASCL2, BACH1, JUN, ATF1
Column: 12859_2019_Article_2699.nxml--Transcription_Factor
Caption: according to the regulation reliability scores. Specific regulation network sample is shown in Table **2**  The top ten regulation terms in sharing network of osteoblast and myoblastELNCTHRC1CCKARMICALCLMYF6ARHGAP22RARAADAMTSL1NEDD4NEK7HOXC8MAST2HOXC9TAS1R1

Genes (14): CTHRC1, RARA, NEK7, MAST2, HOXC9, ARHGAP22, NEDD4, MICAL2, ADAMTSL1, ELN, HOXC8, MYF6, TAS1R1, CCKAR
Column: 12859_2019_Article_2699.nxml--Gene

Paper: PMC6399906
